Gene lists read by software from the paper's tables and supplementary files (Rummagene). Names were converted to human gene symbols, whatever the organism studied; row order is not kept.

Genes (212): ABCB6, ABCC11, ABCC2, ABCC3, ADPRH, AHNAK, AKR1B10, AKR7A3, ANGPT4, ANKLE1, ANOS1, ANXA8L1, ARL14, ASF1B, ATAD2, ATAD5, AURKA, AURKB, AVPR1B, BASP1, BLM, BRCA1, BRIP1, BRSK2, CALML5, CALML6, CCNA2, CCNB1, CCNE1, CCNE2, CDC20, CDC25A, CDC45, CDCA8, CDK1, CENPF, CFAP58, CHAF1B, CHEK1, CHEK2, CHTF18, CLIC3, CLSPN, COCH, DBNDD1, DNA2, DNMT3B, DOK2, DQX1, DSCC1, DYDC1, DYDC2, E2F1, E2F2, ECT2, EDN2, EGR1, ELOVL2, ELOVL4, EME1, EPAS1, ETV4, EXO1, EZH2, FANCA, FANCB, FANCD2, FANCG, FANCI, FBP1, FEN1, FGFR4, FHL1, FLI1, FOS, FOSB, FOXH1, FOXL2, FOXM1, FOXO6, FOXP3, GAP43, GAPDH, GATA1, GATA2, GATA5, GATA6, GDAP1L1, GLDC, GPA33, GREM1, HGD, HMGA1, HMGA2, HMGB3, HMMR, HMOX1, IGF2BP1, IGF2BP3, IQSEC3, ISG15, IVL, JSRP1, KAT2A, KCTD16, KIF4A, KLF2, KLF4, KLF6, KLF9, KPNA2, LGALSL, LMNB1, LRRC18, LRRIQ4, MAST1, MCM2, MCM4, MCM6, MKI67, MSH5, MYCN, MYOCD, MYOM2, NCAPG, NDC80, NEK2, NR5A1, ORC1, ORC6, PACSIN1, PAFAH1B3, PAICS, PC, PCP4, PCSK9, PDE1B, PDK1, PDK4, PDLIM2, PFKP, PIF1, PITX1, PKIB, PKMYT1, PLCL1, PLK1, PLOD2, PNCK, POC1A, POLE2, PPARG, PRKCQ, PRX, PSAT1, PTPN5, RACGAP1, RAD51, RAD51AP1, RAD54B, RAD54L, RASGEF1C, RCC1, RECQL4, RFC4, RHBDL1, RHBDL2, RHPN1, RMI2, RNF222, RPS10, RUNX2, S100A7, S100P, SGO1, SH3GL2, SIRPD, SLC7A10, SLC7A11, SLC7A5, SLC7A9, SNX22, SOX5, SULT1C2, SULT4A1, TAL1, TBX15, TBX2, TDRD12, TDRD5, TERT, TF, TFAP2A, TNNC1, TOP2A, TRIM15, TRIP13, TTBK1, TUBB1, TUBB2B, TUBB3, TUBB4A, TUBB8, TXNDC17, UCHL1, UGDH, WDHD1, WDR38, WFS1, XRCC2, ZBTB16, ZC3HAV1L
Column: medi-102-e35526-s002.docx-0-gene

Genes (21): ABCC2, ARL14, ELOVL2, GAPDH, GATA1, HMGA2, HMMR, IGF2BP1, ISG15, PAFAH1B3, PCP4, PCSK9, PFKP, PLK1, RAD51AP1, RAD54L, S100P, SNX22, TERT, TFAP2A, WDHD1
Column: medi-102-e35526-s008.docx-0-Gene

Genes (2055): AAR2, AARS1, AARS2, AARSD1, AASDHPPT, AASS, ABCB6, ABCB7, ABCC1, ABCC10, ABCC11, ABCC12, ABCC2, ABCC3, ABCC4, ABCC5, ABCC6, ABCC8, ABCC9, ABCD1, ABCF1, ABRAXAS1, ACAD10, ACAT2, ACD, ACLY, ACOT7, ACP1, ACTB, ACTN1, ACTR2, ACTR3, ACTR3B, ACTR3C, ACTR5, ACTR8, ACY1, ACYP2, ADA, ADA2, ADISSP, ADK, ADPRH, ADSS1, ADSS2, AFAP1L2, AHCY, AHCYL1, AHCYL2, AHNAK, AHR, AHSA1, AIFM1, AIMP2, AIPL1, AK1, AKAP8, AKIRIN1, AKR1A1, AKR1B10, AKR7A3, AKT1, ALDH1A1, ALDH2, ALDH3A1, ALDOA, ALPL, ALYREF, AMPD1, AMPD2, AMPD3, AMPH, ANAPC1, ANAPC4, ANAPC7, ANGPT4, ANKLE1, ANKMY2, ANOS1, ANP32B, ANP32E, ANXA1, ANXA2, ANXA4, ANXA5, ANXA8L1, AP2A2, APAF1, APEH, APEX1, API5, APLF, APOBEC3F, APPL1, APPL2, AR, ARF1, ARF3, ARF4, ARF5, ARF6, ARHGAP10, ARHGAP12, ARHGAP15, ARHGAP20, ARHGAP21, ARHGAP23, ARHGAP26, ARHGAP27, ARHGAP35, ARHGAP42, ARHGAP45, ARHGAP9, ARHGDIA, ARHGEF18, ARHGEF28, ARID1A, ARID3A, ARID3B, ARID4A, ARID4B, ARL11, ARL14, ARL4A, ARL4C, ARL4D, ARL5B, ARMC6, ARPC2, ARPC5, ARPC5L, ARPP21, ARRB1, ARRDC1, ARRDC2, ARRDC3, ARRDC4, ARRDC5, ARV1, ASF1B, ASH2L, ASNS, ASPG, ASS1, ATAD2, ATAD2B, ATAD5, ATF1, ATF2, ATF6, ATF7, ATG16L1, ATG16L2, ATM, ATN1, ATP1A1, ATP2A2, ATP2B1, ATP2B3, ATP5F1A, ATP5F1B, ATP5PB, ATP5PO, ATP6V1A, ATR, ATRIP, ATRX, ATXN2L, AURKA, AURKB, AVPR1B, AZGP1, BABAM1, BACC1, BAG3, BAIAP2L1, BANP, BARD1, BASP1, BAZ2A, BCAP31, BCCIP, BCKDK, BCL11A, BCL7B, BDKRB2, BET1, BET1L, BHLHE40, BIN2, BLM, BMP2K, BMP7, BNIP1, BOD1L1, BRCA1, BRCA2, BRD2, BRIP1, BRMS1, BRMS1L, BRSK2, BUB3, BUD23, BZW1, C12orf43, C19orf53, C1D, C1QBP, C1orf174, C1orf35, C9orf78, CABP1, CABP2, CABP4, CACNA1B, CACYBP, CALD1, CALM1, CALM2, CALM3, CALML3, CALML4, CALML5, CALML6, CAMK1, CAMK1D, CAMK1G, CAMK2A, CAMK2G, CAMKV, CAND1, CAPRIN1, CARM1, CARS1, CASK, CASP7, CBFB, CBX1, CBX3, CBX5, CCAR2, CCDC137, CCDC32, CCDC43, CCDC9, CCM2, CCNA2, CCNB1, CCNC, CCNE1, CCNE2, CCNL1, CCNL2, CCNQ, CCNT1, CCNT2, CCT2, CCT3, CCT4, CCT5, CCT6A, CCT7, CCT8, CD7, CDC16, CDC20, CDC20B, CDC23, CDC25A, CDC25B, CDC27, CDC37, CDC45, CDC73, CDCA8, CDK1, CDK10, CDK11A, CDK11B, CDK12, CDK13, CDK14, CDK15, CDK16, CDK17, CDK18, CDK19, CDK2, CDK20, CDK5, CDK8, CDK9, CDKL2, CDKN1A, CDKN2B, CEBPA, CEBPB, CENPF, CENPO, CEP131, CEP164, CEP85, CERK, CERS1, CFAP58, CFL1, CFTR, CGGBP1, CHAF1B, CHAMP1, CHD5, CHD7, CHD8, CHEK1, CHEK2, CHFR, CHMP2B, CHMP4A, CHMP4B, CHMP4C, CHMP7, CHN1, CHN2, CHTF18, CHTF8, CIRBP, CKAP4, CKB, CLASRP, CLIC1, CLIC3, CLK3, CLPB, CLSPN, CMPK1, CMTR1, CNOT12, CNOT2, CNOT4, CNPPD1, CNST, COCH, COG3, COP1, COQ8B, CORO1B, COTL1, CPNE2, CPNE3, CPPED1, CPSF4, CPSF6, CREB5, CREBBP, CRK, CRYBB1, CRYGS, CRYM, CSE1L, CSNK1A1, CSNK1A1L, CSNK1D, CSNK1E, CSNK1G1, CSNK1G2, CSNK1G3, CSNK2A1, CSNK2A2, CSNK2B, CSRP1, CSTF2, CSTF2T, CSTF3, CTAG1A, CTAG1B, CTAG2, CTBP1, CTC1, CTCF, CTCFL, CTDP1, CTNNA1, CTNNB1, CTSC, CTTN, CYFIP1, CYLC2, CYP2E1, DAP3, DARS1, DARS2, DAW1, DAXX, DBF4B, DBN1, DBNDD1, DBNL, DCK, DCLRE1A, DCLRE1B, DCLRE1C, DCTN2, DCX, DDB1, DDX1, DDX17, DDX19B, DDX21, DDX23, DDX24, DDX39A, DDX39B, DDX3X, DDX3Y, DDX46, DDX5, DDX50, DEK, DHDDS, DHFR, DHFR2, DHX15, DHX16, DHX32, DHX33, DHX34, DHX35, DHX36, DHX37, DHX38, DHX40, DHX8, DHX9, DIP2C, DKC1, DLAT, DLG2, DLG4, DLST, DMAP1, DMC1, DMD, DMPK, DNA2, DNAJA1, DNAJA2, DNAJA4, DNAJB1, DNAJB11, DNAJC11, DNAJC3, DNAJC6, DNAJC8, DNAJC9, DNMT1, DNMT3A, DNMT3B, DNPH1, DNTT, DOC2B, DOCK2, DOK2, DOLPP1, DOT1L, DPP3, DPY30, DPYSL3, DQX1, DRC4, DSCC1, DSG2, DST, DTYMK, DUSP10, DUSP11, DUSP22, DUT, DYDC1, DYDC2, E2F1, E2F2, E2F3, E2F4, E2F5, E2F6, ECT2, EDC3, EDF1, EDN2, EEF1D, EEFSEC, EFCAB3, EFCAB7, EFCAB9, EFTUD2, EGR1, EHMT1, EID3, EIF2AK4, EIF2B3, EIF3G, EIF3J, EIF4A1, EIF4A2, EIF4A3, EIF4B, EIF4H, EIF5, EIF5A, EIF5A2, EIF5B, ELAVL1, ELOVL1, ELOVL2, ELOVL3, ELOVL4, ELOVL5, ELOVL6, ELOVL7, ELP1, EMD, EME1, ENAH, ENO2, ENSA, EP300, EPAS1, EPB41L1, EPHA4, EPHA6, EPHX2, EPS8L1, ERCC1, ERCC2, ERCC3, ERCC4, ERCC5, ERH, ERMP1, ESR1, ESR2, ESRRA, ETAA1, ETFA, ETHE1, ETS1, ETS2, ETV1, ETV4, EVL, EWSR1, EXO1, EXOSC6, EZH1, EZH2, FAAP100, FAAP24, FABP2, FAM131B, FAM50A, FANCA, FANCB, FANCC, FANCD2, FANCE, FANCF, FANCG, FANCI, FANCL, FANCM, FARSA, FBH1, FBL, FBP1, FBXO21, FBXO22, FEN1, FERMT3, FES, FGFR3, FGFR4, FH, FHL1, FKBP3, FKBP5, FKBP6, FKBP8, FLCN, FLI1, FOS, FOSB, FOSL1, FOSL2, FOXD2, FOXD4, FOXF2, FOXH1, FOXJ1, FOXJ2, FOXJ3, FOXK1, FOXK2, FOXL2, FOXM1, FOXN1, FOXN2, FOXN3, FOXN4, FOXO1, FOXO3, FOXO4, FOXO6, FOXP1, FOXP2, FOXP3, FOXP4, FOXR1, FPGS, FRAT2, FRG1, FUBP1, FUS, FXN, FXR2, FZR1, G3BP1, G3BP2, GABRB3, GAGE5, GAK, GAMT, GANAB, GAP43, GAPDH, GAPVD1, GAR1, GAS2L1, GATA1, GATA2, GATA3, GATA4, GATA5, GATA6, GATAD2B, GBE1, GCSH, GDAP1, GDAP1L1, GEN1, GET4, GFPT2, GIGYF1, GIGYF2, GINS3, GLDC, GLG1, GLI1, GLI2, GMDS, GMIP, GMNN, GMPS, GNE, GNL1, GNL3, GNL3L, GNMT, GPA33, GPATCH1, GPATCH4, GPATCH8, GPKOW, GPR52, GPS1, GREM1, GRHL2, GRPEL1, GRWD1, GSPT1, GSS, GSTZ1, GTF2A1, GTF2A2, GTF2B, GTF3C3, H1-1, H2AC1, H2AC16, H2AX, H2BC1, H2BC3, H3-3A, H3-4, H3C1, H3C10, H3C11, H3C2, H3C3, H3C4, H3C6, H3C7, H3C8, H4C1, H4C11, H4C12, H4C13, H4C14, H4C15, H4C16, H4C2, H4C3, H4C4, H4C5, H4C6, H4C8, H4C9, HAAO, HABP4, HAGH, HAGHL, HAT1, HCLS1, HDAC1, HDAC2, HDAC3, HDAC4, HDAC7, HDAC8, HDAC9, HDGF, HDGFL2, HDGFL3, HELB, HELZ, HEXIM1, HEXIM2, HGD, HHAT, HHATL, HIC1, HIF1A, HINT2, HIP1, HIP1R, HK1, HLCS, HLTF, HMBOX1, HMG20A, HMG20B, HMGA1, HMGA2, HMGB1, HMGB2, HMGB3, HMGN1, HMGN2, HMGN3, HMGN4, HMGN5, HMMR, HMOX1, HNF4A, HNMT, HNRNPA0, HNRNPA1, HNRNPA2B1, HNRNPC, HNRNPCL1, HNRNPD, HNRNPK, HNRNPM, HNRNPU, HOXA3, HOXA7, HP1BP3, HRG, HSD17B10, HSP90AA1, HSP90AB1, HSP90B1, HSPA1A, HSPA4, HSPA4L, HSPA6, HSPH1, HUS1, HYOU1, IDH1, IDH3A, IDO1, IFITM1, IFRD2, IGF2BP1, IGF2BP2, IGF2BP3, IKZF1, IL1RN, ILF2, ILF3, ILKAP, INCENP, INO80, INO80B, INO80C, INO80E, IP6K3, IPO13, IPO5, IPO8, IQCH, IQSEC3, IRAK1, IRF1, IRS4, ISCA1, ISCA2, ISG15, ISG20, ISYNA1, ITGAX, IVD, IVL, IWS1, JAK2, JAZF1, JSRP1, JUN, JUNB, JUND, KARS1, KASH5, KAT2A, KAT2B, KCNS3, KCTD15, KCTD16, KCTD17, KDM1A, KDM4A, KDM4B, KDM4C, KDM6A, KDM6B, KEAP1, KHDRBS1, KHSRP, KIAA1191, KIF13B, KIF4A, KIFBP, KLF1, KLF12, KLF15, KLF17, KLF2, KLF3, KLF4, KLF5, KLF6, KLF7, KLF8, KLF9, KLHDC4, KMT2A, KMT2B, KMT2C, KMT2D, KMT5B, KMT5C, KPNA2, KPNB1, KRT10, KSR2, LAGE3, LANCL2, LARP7, LASP1, LCK, LCP2, LDHA, LDHB, LEMD2, LEMD3, LEO1, LGALS1, LGALS7, LGALSL, LGMN, LIG1, LIG3, LIG4, LMNB1, LONP1, LPIN1, LPIN2, LPIN3, LRATD1, LRATD2, LRCH1, LRCH2, LRCH3, LRIF1, LRR1, LRRC18, LRRC25, LRRC40, LRRC41, LRRC59, LRRC63, LRRIQ4, LRRK1, LRRN1, LRSAM1, LRWD1, LSG1, LSM11, LSM7, LSM8, LTA4H, LYAR, LYPLA1, MACF1, MACROD2, MACROH2A1, MACROH2A2, MAD1L1, MADD, MAGEA4, MAGOHB, MAJIN, MALT1, MAP2K3, MAP2K7, MAP3K1, MAP3K2, MAP3K3, MAP3K4, MAP3K5, MAP4, MAP4K2, MAP4K3, MAP7, MAPK1, MAPK12, MAPK14, MAPK15, MAPK3, MAPK8, MAPKAPK5, MARCKS, MARF1, MARK3, MAST1, MASTL, MAT2B, MAX, MAZ, MBD2, MBD3, MCCC2, MCM2, MCM3, MCM3AP, MCM4, MCM5, MCM6, MCM7, MCPH1, MCRS1, MDC1, MDH1, MDN1, MECOM, MECP2, MED12, MED12L, MED13, MED13L, MED14, MED18, MED31, MEI1, MEN1, MET, MICA, MIS18BP1, MITF, MKI67, MLH1, MLH3, MLX, MMS19, MORC3, MORC4, MOV10, MOV10L1, MPG, MPHOSPH6, MPND, MPZL1, MRE11, MRM2, MRPL34, MRPL49, MRPS11, MRTO4, MSH2, MSH3, MSH4, MSH5, MSH6, MSN, MT1X, MT3, MTA1, MTF2, MTREX, MUS81, MUTYH, MVK, MXD1, MXI1, MYB, MYC, MYCN, MYEF2, MYF5, MYF6, MYH10, MYH9, MYO10, MYO1C, MYOCD, MYOG, MYOM2, MZF1, NAA10, NAA11, NAA15, NAA20, NAA30, NAA35, NABP1, NABP2, NACA, NADK, NAF1, NAGS, NAIF1, NAMPT, NANS, NAP1L1, NASP, NAT10, NAT16, NBN, NCAPD3, NCAPG, NCBP1, NCBP2, NCBP2L, NCDN, NDC80, NDOR1, NEFL, NEK2, NEK4, NEK6, NEK7, NEK8, NELFB, NEXMIF, NFAT5, NFATC1, NFATC2, NFE2L3, NFKB1, NFKB2, NFRKB, NFX1, NHEJ1, NHP2, NIPBL, NIPSNAP1, NLGN4X, NLRP2, NME4, NOC4L, NOL12, NOL3, NONO, NOP10, NOP9, NOS3, NOSIP, NPM1, NR1H3, NR2C1, NR2C2, NR2F1, NR2F2, NR2F6, NR5A1, NRIP1, NSFL1C, NSMCE1, NSMCE2, NSMCE3, NSMCE4A, NSUN2, NT5DC2, NTRK1, NUCLEOLIN, NUDC, NUDCD2, NUDT14, NUDT18, NUDT21, NUFIP1, NUMA1, NUP107, NUP98, NVL, NXNL1, OCM2, OGFR, OGG1, OLA1, OPA1, OPHN1, OR2H1, ORC1, ORC2, ORC3, ORC4, ORC5, ORC6, OSBPL11, OSBPL9, OSGEP, OSGEPL1, OTUB1, OXCT1, PA2G4, PABIR1, PABPC1, PABPC1L2A, PABPC1L2B, PABPC4, PACSIN1, PACSIN2, PACSIN3, PAF1, PAFAH1B1, PAFAH1B3, PAGE2, PAGE5, PAICS, PAK4, PAK5, PALB2, PALM, PAPSS1, PARK7, PARL, PARM1, PARP1, PARP2, PARP3, PARP4, PASK, PAX5, PAX8, PAXBP1, PAXIP1, PBRM1, PC, PCBP1, PCK1, PCMT1, PCNA, PCNP, PCNT, PCP4, PCSK9, PDAP1, PDCD2, PDCD4, PDCD6, PDE1B, PDGFRA, PDK1, PDK2, PDK3, PDK4, PDLIM2, PDS5A, PDS5B, PDXK, PEA15, PEBP1, PEPD, PES1, PEX5, PFDN1, PFKL, PFKP, PGD, PGLS, PGM1, PGM2, PGRMC1, PGS1, PHAX, PHF1, PHF20L1, PHGDH, PHLPP1, PHLPP2, PHPT1, PHYHD1, PHYKPL, PI4K2B, PIAS1, PIAS2, PIAS3, PIAS4, PIF1, PIGK, PIGN, PIK3C2A, PIK3C2B, PIK3C2G, PIK3C3, PIK3CA, PIK3CB, PIK3CD, PIK3CG, PIK3R4, PIM2, PIN1, PINX1, PIPOX, PIR, PITRM1, PITX1, PKIB, PKLR, PKM, PKMYT1, PLAT, PLCB1, PLCB2, PLCB3, PLCB4, PLCD1, PLCD3, PLCD4, PLCE1, PLCG1, PLCG2, PLCH1, PLCH2, PLCL1, PLCL2, PLCZ1, PLK1, PLOD1, PLOD2, PML, PMS1, PMS2, PNCK, PNKD, PNKP, PNMT, PNPO, POC1A, POC1B, POLA1, POLA2, POLD1, POLD2, POLD3, POLD4, POLDIP3, POLE, POLE2, POLE3, POLE4, POLH, POLL, POLM, POLR1A, POLR1B, POLR1C, POLR1E, POLR2B, POLR2D, POLR2E, POLR2G, POLR2I, POMT1, POMT2, POR, POT1, POU5F1, PPARG, PPM1D, PPM1E, PPM1F, PPM1G, PPM1K, PPM1N, PPME1, PPP1CA, PPP1CB, PPP1CC, PPP1R10, PPP1R17, PPP1R1B, PPP1R2, PPP1R7, PPP2CA, PPP2CB, PPP2R1A, PPP2R1B, PPP6C, PPP6R3, PRDM16, PRDX1, PRDX3, PRDX4, PRDX6, PRIM1, PRIM2, PRKAR2A, PRKAR2B, PRKCB, PRKCQ, PRKCSH, PRKD1, PRKD2, PRKD3, PRKDC, PRMT1, PRMT2, PRMT3, PRMT5, PRMT6, PRMT7, PROSER2, PRP4K, PRPF19, PRPF31, PRPF38A, PRPF4, PRPS1, PRPS1L1, PRPS2, PRPSAP1, PRPSAP2, PRX, PSAT1, PSKH1, PSKH2, PSMA1, PSMA2, PSMA7, PSMA8, PSMB11, PSMB5, PSMB6, PSMB8, PSMC3, PSMC4, PSMD10, PSMD11, PSMD12, PSMD13, PSMD5, PSMD6, PSMD8, PSME3, PSPH, PTGES3, PTGES3L-AARSD1, PTMA, PTMS, PTPN23, PTPN5, PTPRG, PURA, PUS7, PYCR3, PYM1, RAB10, RAB1B, RAB29, RAB32, RAB35, RAB38, RAB5C, RAB6A, RAB7A, RAB7B, RAB9A, RAB9B, RABGEF1, RABIF, RABL2A, RABL2B, RAC1, RACGAP1, RACK1, RAD1, RAD17, RAD18, RAD21, RAD21L1, RAD23B, RAD50, RAD51, RAD51AP1, RAD51B, RAD51C, RAD51D, RAD52, RAD54B, RAD54L, RAD9A, RALGAPA1, RAP1A, RAP1GDS1, RAPGEF3, RARRES2, RASGEF1C, RAVER1, RB1, RB1CC1, RBBP4, RBBP5, RBBP7, RBBP8, RBBP9, RBFA, RBKS, RBL1, RBL2, RBM14, RBM15B, RBM33, RBM8A, RBMY1A1, RBX1, RCC1, RCC2, RCOR1, RECQL, RECQL4, RECQL5, REEP5, REL, RELA, RELB, REM2, REPIN1, REST, REV1, REV3L, RFC1, RFC2, RFC3, RFC4, RFC5, RFPL3, RGMA, RGS14, RGS3, RHBDL1, RHBDL2, RHBDL3, RHPN1, RHPN2, RIC8A, RIDA, RIF1, RING1, RINT1, RMI1, RMI2, RNASEH2A, RNF10, RNF113A, RNF2, RNF20, RNF222, RNF4, RNF40, RNF7, RNF8, ROCK1, ROCK2, RPA1, RPA2, RPA3, RPAIN, RPAP1, RPAP3, RPL10, RPL10A, RPL12, RPL13, RPL17, RPL19, RPL21, RPL23, RPL23A, RPL26, RPL26L1, RPL27, RPL27A, RPL31, RPL34, RPL36, RPLP1, RPLP2, RPN1, RPN2, RPP25, RPRD1A, RPRD1B, RPS10, RPS10-NUDT3, RPS11, RPS14, RPS15A, RPS16, RPS17, RPS18, RPS19, RPS2, RPS20, RPS21, RPS23, RPS27, RPS27A, RPS27L, RPS28, RPS4X, RPS4Y1, RPS4Y2, RPS6, RPS6KA4, RPS6KA5, RPS6KB2, RPS7, RPS8, RPSA, RRAGA, RRAGB, RRAGC, RRAGD, RRAS2, RRM1, RRP8, RSBN1L, RTCB, RTEL1, RTF1, RTL6, RTN3, RTN4, RUNX2, RUVBL1, RUVBL2, RYK, RYR2, S100A7, S100A8, S100P, SAE1, SAP30, SAP30BP, SAP30L, SARNP, SART3, SBDS, SCGB1C1, SCLY, SCRN2, SCYL1, SDF2L1, SDHA, SEC16A, SEC24B, SEC61A1, SEC61A2, SEC63, SEM1, SENP1, SENP2, SENP3, SENP5, SENP6, SENP7, SEPHS2, SERBP1, SERPINB12, SERPINH1, SET, SETD1A, SETD1B, SETDB1, SETSIP, SETX, SF1, SF3B4, SFPQ, SFR1, SGO1, SH3BP1, SH3GL2, SH3YL1, SHFL, SHMT1, SHQ1, SIGMAR1, SIMC1, SIN3A, SIN3B, SIRPD, SIRT1, SIRT2, SIRT3, SIRT4, SIRT5, SIRT6, SKIC8, SKP1, SLC25A19, SLC25A33, SLC25A36, SLC25A5, SLC25A6, SLC39A10, SLC3A2, SLC6A12, SLC7A10, SLC7A11, SLC7A13, SLC7A5, SLC7A6, SLC7A7, SLC7A8, SLC7A9, SLF1, SLTM, SLX1A, SLX4, SLX4IP, SMAD3, SMARCA1, SMARCA2, SMARCA4, SMARCA5, SMARCAL1, SMARCC1, SMARCC2, SMARCE1, SMC1A, SMC3, SMC5, SMC6, SMCHD1, SMG1, SMG5, SMG6, SMG7, SMU1, SNAI1, SNCG, SND1, SNF8, SNRNP40, SNRNP70, SNRPA1, SNRPB, SNRPD1, SNRPD3, SNRPE, SNW1, SNX22, SOAT1, SOCS1, SOD2, SORL1, SOX5, SP1, SP100, SP110, SP140, SP140L, SP3, SPA17, SPHK2, SPO11, SRC, SRM, SRP14, SRRM2, SRSF11, SRSF6, SRSF9, SSB, SSRP1, ST6GAL1, STAG1, STAG2, STAT3, STAT5A, STING1, STIP1, STK16, STK26, STN1, STOML2, STRADA, STUB1, STX10, STX6, STX8, SUDS3, SULT1B1, SULT1C2, SULT4A1, SUMO1, SUMO2, SUMO3, SUN1, SUN2, SUPT16H, SUPT5H, SUV39H1, SUV39H2, SUZ12, SWI5, SYAP1, SYDE1, SYDE2, SYK, SYNCRIP, SYNE1, SYNE2, TADA1, TAF15, TAF2, TAF9, TAGLN, TAGLN2, TAL1, TALDO1, TARDBP, TBC1D10A, TBC1D15, TBCA, TBCD, TBL1X, TBPL1, TBX1, TBX15, TBX2, TCEA1, TCEAL7, TCF7, TCF7L2, TCHHL1, TCOF1, TCP1, TDP1, TDRD1, TDRD10, TDRD12, TDRD3, TDRD5, TDRD6, TDRD7, TDRD9, TDRKH, TEAD1, TEAD2, TEAD3, TEAD4, TELO2, TEN1, TENM3, TEP1, TERB1, TERB2, TERF1, TERF2, TERF2IP, TERT, TEX13A, TEX13B, TEX2, TF, TFAM, TFAP2A, TFAP2B, TFAP2C, TFAP4, TFE3, TFEB, TFEC, TFIP11, TFPT, TFRC, TGFBRAP1, THEMIS2, THG1L, THOC1, THOC2, THOC3, THOC5, THOC6, THOC7, THRAP3, TINF2, TKT, TLN1, TLN2, TMED10, TMEM109, TMEM201, TMPRSS13, TMSB10, TMSB4Y, TMX1, TNFRSF6B, TNIK, TNIP1, TNIP2, TNIP3, TNKS, TNKS2, TNNC1, TNNC2, TNPO2, TNPO3, TOMM34, TOP1, TOP2A, TOP2B, TOP3A, TOP3B, TOPBP1, TOR1AIP1, TOX4, TP53, TP53BP1, TP53RK, TP73, TPI1, TPR, TPRKB, TPT1, TRAP1, TRAPPC2, TRAPPC2B, TRAPPC4, TREX1, TREX2, TRIM15, TRIM16, TRIM22, TRIM23, TRIM28, TRIM47, TRIM7, TRIP10, TRIP13, TRMT1, TRMT5, TRPC5, TRPS1, TSEN54, TSG101, TSPY1, TSPY10, TSPY2, TSPY4, TSPY8, TSPYL1, TSPYL2, TSPYL4, TSPYL5, TSPYL6, TSR1, TSSC4, TTBK1, TTBK2, TTI1, TTI2, TUBB, TUBB1, TUBB2A, TUBB2B, TUBB3, TUBB4A, TUBB4B, TUBB6, TUBB8, TUBE1, TWF2, TXNDC17, TXNIP, U2AF1L4, UAP1, UAP1L1, UBA1, UBE2A, UBE2B, UBE2D3, UBE2I, UBE2M, UBE2R2, UBR5, UBTF, UBTFL1, UBXN1, UBXN2B, UCHL1, UEVLD, UFSP2, UGDH, UGP2, UIMC1, UPF1, UPF2, UPF3A, UPF3B, UROS, USF1, USF2, USP15, USP18, USP2, USP20, USP21, USP22, USP33, USP39, USP50, USP7, USP8, USP9X, UTRN, UTY, VAMP1, VAMP2, VAMP3, VAMP4, VAMP5, VAMP8, VCP, VDR, VGLL4, VIRMA, VPS18, VPS25, VPS28, VPS36, VPS39, VPS54, VRK1, VRK2, VRK3, WARS1, WDHD1, WDR31, WDR38, WDR4, WDR5, WDR5B, WDR82, WEE1, WFS1, WHR1, WIPI2, WRAP53, WRN, WRNIP1, WT1, XAGE2, XBP1, XPO1, XRCC1, XRCC2, XRCC3, XRCC4, XRCC5, XRCC6, XRN1, XRN2, YBX1, YBX3, YES1, YRDC, YTHDF1, YTHDF2, YTHDF3, YWHAB, YWHAE, YWHAG, YWHAQ, YWHAZ, YY1, YY2, ZBTB16, ZBTB44, ZBTB48, ZBTB9, ZC3H13, ZC3H18, ZC3HAV1L, ZCCHC7, ZEB2, ZFP36L1, ZFP42, ZGPAT, ZGRF1, ZKSCAN4, ZMIZ1, ZMIZ2, ZMYM2, ZMYND11, ZNF140, ZNF148, ZNF208, ZNF281, ZNF32, ZNF414, ZNF451, ZNF497, ZNF703, ZNF790, ZNF827, ZNF837, ZNHIT3, ZNHIT6, ZSCAN4, ZSWIM7
Column: medi-102-e35526-s001.docx-0-ASF1A

Genes (84): ABCC2, ANXA8L1, ARL14, ASF1B, ATAD2, AURKA, AURKB, BLM, BRCA1, BRIP1, CCNA2, CCNB1, CCNE1, CDC20, CDC25A, CDCA8, CDK1, CENPF, CHAF1B, CHEK1, CLSPN, ECT2, ELOVL2, EME1, EXO1, FANCA, FANCB, FANCD2, FBP1, FEN1, FOXM1, GAPDH, GATA1, GREM1, HGD, HMGA1, HMGA2, HMMR, IGF2BP1, IGF2BP3, ISG15, KIF4A, KLF4, KPNA2, LMNB1, LRRC18, MCM2, MCM4, MCM6, MKI67, NEK2, PAFAH1B3, PAICS, PCP4, PCSK9, PFKP, PITX1, PKIB, PKMYT1, PLK1, PLOD2, POLE2, PPARG, RACGAP1, RAD51, RAD51AP1, RAD54B, RAD54L, RFC4, S100A7, S100P, SLC7A11, SLC7A5, SNX22, TERT, TFAP2A, TNNC1, TOP2A, TRIM15, TRIP13, TUBB3, UGDH, WDHD1, XRCC2
Column: medi-102-e35526-s007.docx-0-Gene

Paper: PMC10659611
